Paper: PMC7471427
Gene lists read by software from the paper's tables and supplementary files (Rummagene). Names were converted to human gene symbols, whatever the organism studied; row order is not kept.

Column: HEP4-4-1362-s001.docx-1-Name
Caption: four other core metabolic pathways: glycolysis, glutathione, one carbon metabolism, and pyrimidine (Supporting Fig. **S1A**)  Supplementary Material  Click here for additional data file
Genes (14): ADSL ADSS2 ATIC E2F1 GART GMPS IMPDH1 IMPDH2 PAICS PFAS PPAT PRPS1 PTEN RB1
